Paper: PMC8857164
Source: Rummagene, which extracts columns of genes from supplementary tables. Genes are given as human symbols even where the study used another organism, and not in the table's order.

Column: 415_2021_10712_MOESM1_ESM.docx-0-Supplementary_Table_1_List_of_the_273_screened_ataxia_genes
Caption: Supplementary file1 (DOCX 16 KB) List of the 273 screened genes
Genes (35): ARSA, AMACR, ATP1A3, AHDC1, ATL1, ATP7B, AFG3L2, BRAT1, ALDH5A1, ADGRG1, ATP2B3, ABHD12, BRF1, ATP13A2, ALG3, ATCAY, CACNA1A, CACNA1G, AHI1, APOB, BEAN1, AMPD2, ARL13B, ATM, ACO2, APTX, ABCB7, ABCD1, AARS2, ATG5, CA8, ANO10, COQ8A, ALG6, ATP8A2

Column: 415_2021_10712_MOESM1_ESM.docx-0-Supplementary_Table_1_List_of_the_273_screened_ataxia_genes_1
Caption: Supplementary file1 (DOCX 16 KB) List of the 273 screened genes
Genes (39): CEP41, DNMT1, CLCN2, DARS2, CD40LG, COQ4, DDHD2, COA7, CLP1, CSPP1, CEP104, CSTB, CACNB4, CLN6, COX20, DARS1, CTSD, CASK, CAMTA1, EIF2B2, CHMP1A, CLN8, CDK5, CEP290, CCDC88C, CWF19L1, CC2D2A, EIF2B1, CYP27A1, COQ9, CTBP1, COQ2, CYP7B1, CP, DNAJC3, EEF2, CLN5, DKC1, DNAJC19

Column: 415_2021_10712_MOESM1_ESM.docx-0-Supplementary_Table_1_List_of_the_273_screened_ataxia_genes_2
Caption: Supplementary file1 (DOCX 16 KB) List of the 273 screened genes
Genes (39): HEXA, GJB1, GRID2, HSD17B4, EIF2B4, ELOVL4, EIF2B3, HARS1, GAN, ITPR1, GOSR2, EXOSC3, ERCC4, GFAP, FARS2, ELOVL5, FXN, EIF2B5, HIBCH, HEXB, EXOSC8, FGF14, FLVCR1, ERCC8, FASTKD2, FOLR1, KCNA1, FA2H, GDAP2, GRM1, FMR1, HARS2, KCNA2, GBE1, GJC2, INPP5E, GLB1, GALC, GBA2

Column: 415_2021_10712_MOESM1_ESM.docx-0-Supplementary_Table_1_List_of_the_273_screened_ataxia_genes_3
Caption: Supplementary file1 (DOCX 16 KB) List of the 273 screened genes
Genes (39): NEU1, KIF1A, OPHN1, LYST, MFSD8, MARS2, KIF7, PAX6, MKS1, KCNJ10, KIF1C, NAGLU, NDUFS7, KCNC1, KCTD7, OFD1, PDE6D, OPA3, OTUD4, NPC1, LMNB2, OPA1, NPC2, MTTP, NOP56, NOL3, KCNC3, MTPAP, MMACHC, PDHA1, MME, MRE11, NDUFS1, NPHP1, KCND3, MVK, MED17, MFN2, LAMA1

Column: 415_2021_10712_MOESM1_ESM.docx-0-Unnamed_4
Caption: Supplementary file1 (DOCX 16 KB) List of the 273 screened genes
Genes (38): PRRT2, PTF1A, POLR3B, RNF170, PRNP, PSEN1, RARS1, PDSS2, RPGRIP1L, PHYH, PNKP, PLP1, PIK3R5, PEX16, PSAP, RELN, POLR3A, PRPS1, RARS2, RUBCN, PLA2G6, RAB3GAP1, PMPCA, PDYN, RNF216, PEX2, PTRH2, PRKCG, PRICKLE1, POLG, PEX6, PMM2, PPT1, PEX10, PEX7, PDSS1, PNPLA6, PLEKHG4

Column: 415_2021_10712_MOESM1_ESM.docx-0-Unnamed_5
Caption: Supplementary file1 (DOCX 16 KB) List of the 273 screened genes
Genes (39): SNAP25, SLC9A1, SLC52A2, SPG11, SCN2A, SLC33A1, SPAST, SCN1A, SLC17A5, SAMD9L, STS, TCTN3, SPG7, TCTN2, SLC6A19, SMPD1, SETX, SPTBN2, SCYL1, SYT14, TBC1D23, SRD5A3, TDP1, TCTN1, SYNE2, SNX14, SURF1, SLC35A2, SLC2A1, SCN8A, SIL1, SLC9A6, SEPSECS, SACS, SYNE1, STXBP1, SLC1A3, STUB1, SLC25A46

Column: 415_2021_10712_MOESM1_ESM.docx-0-Unnamed_6
Caption: Supplementary file1 (DOCX 16 KB) List of the 273 screened genes
Genes (38): XRCC4, TRPC3, VWA3B, TSEN2, TTC19, TTC21B, TRNT1, UBR4, TMEM231, TUBB3, TMEM240, ZFYVE26, TTBK2, VARS2, WFS1, TMEM216, TUBB4A, TOP1, TGM6, TMEM67, ZFYVE27, XPA, TSEN34, UCHL1, WWOX, TPP1, VAMP1, TMEM138, TSEN54, VRK1, TTPA, ZNF423, ZNF592, WDR81, VLDLR, TINF2, TMEM237, UBA5
